Paper: PMC7244045
Source: Rummagene, which extracts columns of genes from supplementary tables. Genes are given as human symbols even where the study used another organism, and not in the table's order.

Column: aging-12-103153-s004..xlsx-diffSig1-Supplementary_Table_2_Differentially_expressed_genes_DEGs_between_low-immune_samples_and_high-immune_samples
Caption: 3A, 3C. Adjust P value and log2FC of each immune-related DEG were showed in **Supplementary Table 2**
Genes (329): ADA2, ADAMDEC1, AIF1, AIM2, ALOX5, ANKRD22, AOAH, APOBEC3G, APOC1, APOE, APOL1, AQP9, ARHGAP30, ARHGAP9, ASB2, BASP1, BATF, BCL11B, BCL2A1, BIN2, BTK, C16orf54, C1QA, C1QB, C1QC, C1QL1, C1R, C1S, C1orf162, C2, C3, C3AR1, CALHM6, CARD11, CARMIL2, CCL18, CCL19, CCL21, CCL3, CCL4, CCL4L2, CCL5, CCR1, CCR2, CCR4, CCR5, CD14, CD163, CD180, CD2, CD200R1, CD247, CD27, CD28, CD300LF, CD33, CD37, CD38, CD3D, CD3E, CD3G, CD4, CD48, CD5, CD52, CD53, CD6, CD69, CD7, CD70, CD72, CD74, CD79A, CD84, CD86, CD8A, CD8B, CD96, CDCP1, CDHR1, CEBPA, CHI3L2, CHIT1, CIITA, CLEC12A, CLEC7A, CORO1A, CP, CRTAM, CSF1R, CSF2RA, CSF3R, CST7, CTLA4, CTSS, CTSW, CXCL10, CXCL11, CXCL13, CXCL9, CXCR3, CXCR6, CYBB, CYSLTR2, CYTH4, CYTIP, DAPP1, DEF6, DERL3, DNAJC5B, DOCK2, DOK2, DUSP2, EMB, EOMES, EVI2A, EVI2B, FASLG, FCER1G, FCGR1A, FCGR2B, FCGR3A, FCRL3, FCRL5, FERMT3, FGA, FGB, FGD2, FGG, FMNL1, FOXP3, FPR1, FPR3, FYB1, GAL3ST4, GAS7, GBP1, GBP5, GFI1, GPR15LG, GPR174, GPR65, GZMA, GZMH, GZMK, HAMP, HCK, HCST, HLA-DMA, HLA-DMB, HLA-DOA, HLA-DOB, HLA-DPA1, HLA-DPB1, HLA-DQA1, HLA-DQA2, HLA-DQB1, HLA-DQB2, HLA-DRA, HLA-DRB1, HLA-DRB5, HLA-G, ICOS, IFNG, IGLL5, IGSF6, IKZF1, IKZF3, IL10RA, IL12RB1, IL16, IL20RB, IL21R, IL2RA, IL2RB, IL2RG, IL7R, IRF4, IRF8, ITGAL, ITGAX, ITGB2, ITK, JAK3, JAKMIP1, JAML, JCHAIN, KLHL6, LAG3, LAIR1, LAPTM5, LAT2, LAX1, LBP, LCK, LCP1, LCP2, LILRB2, LILRB4, LIMD2, LPAR5, LST1, LTB, LY86, LY9, LYZ, MAP4K1, MARCO, MILR1, MMP7, MNDA, MPEG1, MS4A4A, MS4A6A, MS4A7, MSR1, MYO1F, MYO1G, MZB1, NCF1, NCF2, NCF4, NCKAP1L, NELL2, NKG7, NOD2, NPL, OLR1, OPCML, P2RY10, PAH, PARVG, PDCD1, PIK3AP1, PIK3R5, PLA2G2D, PLCB2, PLEK, PLXNC1, POU2AF1, PRF1, PRIMA1, PRKCB, PSTPIP1, PTAFR, PTPN22, PTPN7, PTPRC, PYHIN1, RAC2, RARRES1, RASSF5, RGS1, RGS10, RHOH, RNASE6, RUNX3, S100A1, SAA1, SAA2, SAMSN1, SASH3, SCIMP, SDS, SECTM1, SELL, SELPLG, SERPINF1, SH2D1A, SH2D2A, SH3BP1, SIGLEC1, SIGLEC10, SIGLEC8, SIRPG, SIT1, SLA, SLA2, SLAMF1, SLAMF6, SLAMF7, SLAMF8, SLC15A3, SLC1A3, SLC34A2, SLC37A2, SLC38A5, SNX20, SP140, SPI1, SPN, ST8SIA1, STAT1, STUM, TAGAP, TBC1D10C, TESPA1, TGFBI, THEMIS, TIGIT, TIPE2, TLR10, TLR2, TLR7, TLR8, TMC8, TMIGD3, TNFRSF9, TNFSF13B, TNFSF8, TOX, TRAF3IP3, TRAT1, TREM2, TRPM2, TYROBP, UBASH3A, UBD, UCP2, VAV1, VNN1, VNN2, VSIG4, WAS, XCR1, ZAP70, ZBED2, ZBP1, ZNF831

Column: aging-12-103153-s002..xlsx-diffSig2-Supplementary_Table_3_Differentially_expressed_genes_DEGs_between_low-stromal_samples_and_high-stromal_samples
Caption: DEGs (204 up-regulated and 14 down-regulated) related to stromal score were picked out, accurately. **Supplementary Table 3**
Genes (213): ACAN, ACTA2, ACTC1, ACTG2, ADAM12, ADAM19, ADAM23, ADAMTS12, ADAMTS2, ADGRL3, ADH1B, ADRA2A, ANTXR1, AOC3, APCDD1L, APLNR, ART4, ASPN, BGN, C1QTNF1, C1R, C1S, C5orf46, C7, CCDC3, CCDC80, CCL19, CCL21, CCN2, CCN5, CD163, CD93, CDH11, CFH, CHRDL1, CHST1, CLIC6, CNN1, CNTN1, COL10A1, COL11A1, COL12A1, COL14A1, COL15A1, COL16A1, COL1A1, COL1A2, COL4A1, COL5A1, COL5A2, COL6A3, COL8A1, COMP, CP, CPE, CPED1, CPXM1, CREB3L1, CTHRC1, CTSK, CYP1B1, CYP4A11, DACT1, DACT3, DCN, DDR2, DES, DIO2, DPYSL3, EDNRA, EFEMP1, ELN, EMILIN1, EPHA3, F13A1, F2R, F3, FAP, FBLIM1, FBLN1, FBLN2, FBLN5, FBN1, FGF7, FGG, FLNC, FLRT2, FMO3, FMOD, FN1, FNDC1, FOLR2, GGT5, GPD1, GREM1, GRIN2A, GUCY1A2, HABP2, HEPH, HGF, HMCN2, HMGCS2, HSPB6, HTR2B, IGF2, IGLL5, IL2RA, IL33, IL6, IL7R, INHBA, ISLR, ITGA11, ITGBL1, JCHAIN, KRT19, LAMA2, LHFPL6, LMOD1, LOX, LOXL1, LTBP1, LTBP2, LUM, MFAP2, MFAP4, MFAP5, MGP, MICAL2, MIOX, MMP16, MMP19, MMP2, MMP7, MMP9, MOXD1, MRGPRF, MSRB3, MXRA5, MYH11, MYOCD, NALCN, NID2, NOTCH3, NPTX2, NTM, NTRK3, OGDHL, OGN, OLFML2B, OMD, OR51E1, PALLD, PCDH7, PDE10A, PDE3A, PDGFRA, PDGFRB, PDLIM3, PGF, PKLR, PLN, PLPPR4, PLTP, PODN, POSTN, PRELP, PREX2, PRIMA1, PRND, PRRX1, PTGIS, PTHLH, REG1A, REN, RFLNA, RGS4, ROR2, SCG2, SELP, SERPINE1, SERPINF1, SFRP2, SGCD, SHISAL1, SLC22A12, SLC22A6, SLC24A3, SLC38A5, SLC5A8, SLIT3, SMIM24, SMOC2, SNAI1, SORCS3, SRPX, SSC5D, SULF1, SVEP1, SYNPO2, TAGLN, TBX18, TGFBI, THBS2, TMEM119, TMEM130, TMEM171, TMEM174, TNC, TNXB, VCAN, VGLL3, VSIG4
